Paper: PMC10617779
Source: Rummagene, which extracts columns of genes from supplementary tables. Genes are given as human symbols even where the study used another organism, and not in the table's order.

Column: jci-133-170420-s167.xlsx-Table_S4-Table_S4_Top_candidate_genes_with_gene-level_D-R_mismatches_associated_with_DCGL_in_GoCAR
Caption: Supplemental tables 4-15
Genes (19): B3GALNT1, BATF2, C1orf94, CCDC62, EP300, FHOD3, GCC2, LIMS1, MRAS, MRPL35, MTUS2, NSMCE2, PCED1B, RPS12, SIPA1L3, SNX9, SRPRB, STK10, TGFB3
